Paper: PMC10923514
Source: Rummagene, which extracts columns of genes from supplementary tables. Genes are given as human symbols even where the study used another organism, and not in the table's order.

Column: sciadv.adk6610_sm.pdf-0-Gene
Genes (8): BGLAP BGN BMP2 DCN GAPDH IBSP SPP1 TNC

Column: sciadv.adk6610_sm.pdf-1-Gene
Genes (6): CCR7 GAPDH IL10 IL4 IL6 MRC1
